Paper: PMC7676196
Gene lists read by software from the paper's tables and supplementary files (Rummagene). Names were converted to human gene symbols, whatever the organism studied; row order is not kept.

Column: JCLA-34-e23484-s002.xlsx-Sheet1-Gene_name
Caption: entries through the in silico prediction programs, only six variants left (Supporting Information Table **S2**)  Table S2  Click here for additional data file
Genes (5): ADSS1, ATP8A2, KRT6C, RTN4IP1, SCAPER

Column: JCLA-34-e23484-s001.xlsx-Sheet2-genesymbol
Caption: mentioned above, 81 homozygous variants and 2 compound heterozygous variants left (Supporting Information Table **S1**)  Table S1  Click here for additional data file
Genes (78): ADAMTS12, ADCY4, ADCY6, ADGRG6, ADSS1, AGAP4, AHCY, ALPG, ANKRD44, ANXA6, ASS1, ATP8A2, B4GALNT3, CA10, CHMP4A, CLASP2, CNTNAP3B, COP1, CPLANE1, CRELD2, CRTAP, CYP4F12, DDX41, DYNC2H1, EFCAB9, ELMO3, ENTPD2, EPS8, EXOC3L1, FDFT1, FZR1, GABRA6, GADD45B, GPD1, HK3, HOXC8, ITGB7, KAT6B, KRT6C, LARP1B, LIMD1, LRP10, LRRC36, MACROD2, MIOS, MTA1, MYOZ2, NIM1K, NOMO3, PIK3C2A, PIK3C3, PPP2R1A, PRPH, PTK2B, RABGGTA, RIOK1, RREB1, RTN4IP1, SCAPER, SHISA9, SLC38A2, SLC43A1, SLC43A3, TARBP1, TM9SF1, TRIO, TULP3, UIMC1, UNC79, USP17L13, USP53, UTRN, VWDE, WWOX, ZBTB42, ZC3H14, ZNF821, ZNRF1
